Paper: PMC6876328
Gene lists read by software from the paper's tables and supplementary files (Rummagene). Names were converted to human gene symbols, whatever the organism studied; row order is not kept.

Column: ol-18-06-6509.nxml--Gene
Caption: these RTKs, with the exception of FLT4, was increased in recurrent gliomas after chemotherapy (**Table II**)  Significantly changed receptor tyrosine kinases between initial and recurrent gliomasIGF1RMST1RFLT4FLT3FGFR1AATK
Genes (6): MST1R FLT4 FGFR1 LMTK1 IGF1R FLT3
